Paper: PMC12241329
Gene lists read by software from the paper's tables and supplementary files (Rummagene). Names were converted to human gene symbols, whatever the organism studied; row order is not kept.

Column: 41698_2025_814_MOESM1_ESM.pdf-2-Unnamed_0
Genes (33): ABL1, ABL2, AKT1, AKT2, AKT3, ALK, APC, ARHGAP26, ARID1A, ARID2, ATM, ATRX, BAP1, BCL2L1, BCL2L11, BCL6, BRAF, BRCA1, BUB1B, CARD11, CBL, CBLB, CDC73, CDH1, CDH11, CDK12, CDK4, CDKN2A, CHEK1, CIC, CREBBP, CSF1R, CTNNB1

Column: 41698_2025_814_MOESM1_ESM.pdf-2-Unnamed_1
Genes (33): CYLD, DAXX, DDR2, DICER1, DIS3, DNMT1, DNMT3A, EGFR, EP300, EPHA10, EPHA2, EPHA3, EPHA4, EPHA5, EPHA6, EPHA7, EPHB1, EPHB2, EPHB3, EPHB4, EPHB6, ERBB4, ERG, ESR1, ETV1, ETV6, EZH2, FAS, FAT1, FBXO11, FBXW7, FGFR2, FGFR4

Column: 41698_2025_814_MOESM1_ESM.pdf-2-Unnamed_2
Genes (33): FH, FLCN, FLT1, FLT3, FLT4, GLI1, GLI3, GRIN2A, GRM3, GSK3B, HDAC2, HIF1A, HNF1A, IDH1, IGF1R, IKZF1, IL7R, INPP4A, INPP4B, INSR, JAK1, JAK2, JUN, KCNJ5, KDR, KLF6, LDHA, LGR6, MAGI2, MAP2K1, MAP2K2, MAP2K4, MCL1

Column: 41698_2025_814_MOESM1_ESM.pdf-2-Genes
Genes (32): KMT2A, KMT2C, MDM2, MDM4, MED12, MEN1, MET, MPL, MTOR, MYC, MYCN, NCOA2, NF1, NFKB1, NFKB2, NOTCH1, NOTCH2, NOTCH3, NOTCH4, NRAS, NTRK2, NTRK3, PAK5, PARP1, PBRM1, PDGFRA, PDGFRB, PIK3C2G, PIK3CA, PIK3CG, PIK3R1, PRKN

Column: 41698_2025_814_MOESM1_ESM.pdf-2-Unnamed_3
Genes (33): PIK3R2, PKM, PPP2R1A, PRDM1, PREX2, PRKAA2, PRKCI, PTCH1, PTEN, PTPN11, PTPRD, PTPRS, PTPRT, RAF1, RARA, RB1, RICTOR, RNF43, ROR2, ROS1, RPTOR, SETD2, SF3B1, SMAD4, SMARCA4, SMARCB1, SPOP, SUFU, TEK, TERT, TET1, TET2, TGFBR2

Column: 41698_2025_814_MOESM1_ESM.pdf-2-Unnamed_4
Genes (6): TMPRSS2, TNFAIP3, TP53, TP63, TSC1, TSC2

Column: 41698_2025_814_MOESM1_ESM.pdf-4-Unnamed_0
Genes (11): ACTG1, ADAM10, ADAM17, ADCY5, AKT1, ATM, ATR, BAD, BAK1, BAX, BCL2L11

Column: 41698_2025_814_MOESM1_ESM.pdf-4-Unnamed_1
Genes (11): FOS, FOXO3, GNA12, GNAS, GNAT2, GSK3A, GSK3B, GZMB, HGF, HGFAC, HIF1A

Column: 41698_2025_814_MOESM1_ESM.pdf-4-Unnamed_2
Genes (11): MMP2, MMP3, MYC, NFATC3, NOTCH2, NRAS, NUMB, PAK3, PDPK1, PLCG1, PMAIP1

Column: 41698_2025_814_MOESM1_ESM.pdf-4-Unnamed_3
Genes (11): TIAM1, TNF, TP53, UBE4B, USP29, USP42, USP7, VIM, YWHAH, YY1, ZDHHC9
